Paper: PMC11161980
Gene lists read by software from the paper's tables and supplementary files (Rummagene). Names were converted to human gene symbols, whatever the organism studied; row order is not kept.

Column: 13058_2024_1854_MOESM9_ESM.docx-0-Target
Genes (5): CD274, GAPDH, PC, RPLP0, UBC
